Paper: PMC4467307
Source: Rummagene, which extracts columns of genes from supplementary tables. Genes are given as human symbols even where the study used another organism, and not in the table's order.

Column: CG-16-75.nxml--Genes_Identified_in_Cases_of_AF
Caption: **1**  Genes associated with atrial fibrillation that were identified from patient with early onset AF and from GWASGeneKCNQ1KCNE1KCNE2KCNE3KCNE4KCNE5KCND3KCNH2KCNA5KCNJ2ABCC9SCN5ASCN10aSCN1BSCN2BSCN3BNUP155GJA1GJA5NPPAGATA 4GATA6LMNANKX2.5GREM2Genes identified from GWASKCNN3-PMVKPRRX1PITX2ZFHX3CAV1SYNE2C9orf3HCN4MYOZ1
Genes (31): NUP155, KCNE4, SCN3B, KCNA5, LMNA, KCNE3, PRRX1, PITX2, NKX2-5, ZFHX3, NPPA, SCN1B, ABCC9, MYOZ1, SYNE2, KCNE2, GJA1, SCN5A, KCNE5, GJA5, KCNJ2, KCND3, CAV1, AOPEP, GREM2, HCN4, KCNQ1, KCNH2, SCN2B, GATA6, KCNE1
